Paper: PMC10585739
Gene lists read by software from the paper's tables and supplementary files (Rummagene). Names were converted to human gene symbols, whatever the organism studied; row order is not kept.

Column: 40478_2023_Article_1657.nxml--Unnamed_0
Caption: normal by three certified histopathologists (EM, CF, and FJA) were used as controls (Table **2**)  Data of Ctr patientsC1C2C3C4C5C6C8C7C9C10C11C12C13C14C15C16C17C18C19C20C21C22C23C24C25C26C27
Genes (14): BBS9, C12orf57, C2, C3, C4A, C5, C6, C7, C9, NUCLEOLIN, PLAC8, POLR3H, SUPT20H, TBL1XR1
